Paper: PMC12797731
Gene lists read by software from the paper's tables and supplementary files (Rummagene). Names were converted to human gene symbols, whatever the organism studied; row order is not kept.

Column: 13048_2025_Article_1900.nxml-Table_2-Protein_Name
Genes (27): AHNAK, ATP5F1B, ATP5MG, CD74, CYP11A1, DSTN, FDXR, HLA-DRA, HLA-DRB1, LDLR, MSMO1, MT1M, MZT2B, NIBAN1, NREP, PAPPA, PARK7, PXDN, RBP1, RNH1, RPS15, RPS9, SARAF, SPARC, STAR, TXNIP, UBL5

Column: 13048_2025_Article_1900.nxml-Table_2-Gene_Name
Genes (26): AHNAK, ATP5F1B, ATP5MG, CD74, CYP11A1, DSTN, FDXR, HLA-DRA, HLA-DRB1, MSMO1, MT1M, MZT2B, NIBAN1, NREP, PAPPA, PARK7, PXDN, RBP1, RNH1, RPS15, RPS9, SARAF, SPARC, STAR, TXNIP, UBL5

Column: 13048_2025_1900_MOESM1_ESM.docx-1-Gene
Genes (22): ABCG2, AKR1C3, BCAR3, CDKAL1, CRHR1, DDX4, ERBB4, ESR1, FGF1, MERTK, MTA3, MTOR, PITX2, PPARG, RAF1, RGPD5, RREB1, SFT2D2, SMURF1, TBCK, TGFA, THADA
